Gene lists read by software from the paper's tables and supplementary files (Rummagene). Names were converted to human gene symbols, whatever the organism studied; row order is not kept.

Genes (9): YWHAQ, XBP1, PRKCD, RUVBL1, GEMIN5, PDK2, ACTB, PPP2R1A, GAPDH
Column: mmc1.docx-0-Gene
Caption: Multimedia component 1

Paper: PMC7806525
